Paper: PMC12016209
Source: Rummagene, which extracts columns of genes from supplementary tables. Genes are given as human symbols even where the study used another organism, and not in the table's order.

Column: 12916_2025_4056_MOESM1_ESM.docx-0-Relative_Subcutaneous_mRNA_expression; 12916_2025_4056_MOESM1_ESM.docx-1-Relative_Omental_mRNA_expression
Genes (6): ACACA, DGAT2, ELOVL6, FASN, GPAT2, SCD
